Paper: PMC10699608
Source: Rummagene, which extracts columns of genes from supplementary tables. Genes are given as human symbols even where the study used another organism, and not in the table's order.

Column: pcbi.1011677.s003.xlsx-S3_Data_Top_500_candidate_m1A_r-gene; pcbi.1011677.s003.xlsx-S3_Data_Top_500_candidate_m1A_r-gene_database_id
Caption: The top 500 candidate m1A methylation sites related to brease cancer by RMDGCN.(XLSX)  Click here for additional data file
Genes (230): AP3D1, SMARCA4, MORN1, DIS3L, HEXIM1, AHNAK2, PAF1, LUZP1, MICAL3, ATP5F1D, UBFD1, CRTAP, HMGB2, HLA-A, SNRNP70, FXYD5, HAGHL, ACOT4, PUM1, HNRNPL, ANKS1A, C1QL1, NDUFB7, HGS, YPEL3, CD55, ENKD1, ZFHX3, QRICH1, MED16, TNIP2, KEAP1, BANP, HNRNPU, GABARAPL2, TSEN2, TAF5L, METTL2A, SNAP29, ZC2HC1C, RCC2, MYH9, PHAF1, HOOK2, LONP1, RPL19, HES1, SRM, GSPT1, PRRC2C, C1orf159, FDPS, HNRNPD, DDX17, ANKRD11, MRC2, SRRM2, MPZL1, CRLF3, GMDS, CALR, IQCB1, SENP7, PPP2R1A, PRR12, ADSS1, DNASE2, PELP1, FUBP1, PTBP1, MTSS2, DCAF7, ZRANB2, FUS, COPS4, KCNC4, RHOT2, CHAF1A, ACOT7, ELAC2, ARHGAP35, GGA1, H1-0, TENT4B, HDGF, CCDC51, GIT1, NT5C, RPL28, SOX4, IRX3, CD58, PRUNE1, ARIH2, HNRNPDL, PNPLA6, CREBBP, GRB2, ST3GAL6, DDR2, ITGB5, COTL1, TSEN34, THOP1, TTLL12, NFE2L1, SFPQ, TXN2, YWHAE, PCYT1A, BCAM, MTNAP1, USP10, QSOX1, ATF4, OTUD7A, POLDIP3, TACSTD2, MECR, NBPF9, PHIP, WDR90, PPP1R12B, NISCH, STXBP3, CASC3, PLXNB2, KHSRP, GLIS2, WDR20, ENAH, TRIP10, CTU2, USP24, NDUFS5, RAB26, GIPC1, SCARB2, TCF25, EFNA1, HLA-B, FOXK2, CYB5R3, APEX1, RPL7L1, TRIT1, ERBB2, SEC22C, DHX30, NF2, PARP1, IMPA2, LAMA3, DCUN1D1, TOMM70, PALM3, ELAVL1, KHDC4, NCBP3, LYPLAL1, RABEP1, SH2D2A, ZNF319, U2SURP, RGL2, CC2D1A, ARHGAP45, SEC13, CENPW, SNIP1, SYDE1, PSME1, OBSCN, NMT1, HOXB7, H2BC21, KIAA0232, DNAH14, PKM, DNAJB1, ABCF1, CRTC3, GABPB2, NRDC, SGSH, NUP88, LIG1, OTUD7B, STXBP2, DVL1, ZDHHC23, P4HB, ARIH1, CBARP, ABHD5, USP22, NDUFAF3, PKMYT1, TBCB, TIMM44, ACO2, MAP2K2, TUFM, RPL32, KCNN4, NSRP1, MAPK3, SLC38A10, GON4L, CCNE1, KIF1C, POMT2, GOT2, AADAT, TBX1, PTPRM, LRP8, RUMY2, BPTF, KAT8, ACAD9, BOD1L1, EPN1, KARS1, FKRP, KIAA0753, CAPZB, CEP70, OXLD1, WDR59

Column: pcbi.1011677.s001.xlsx-S1_Data_The_information_of_m1A-gene
Caption: The information for 3618 m1A methylation sites.(XLSX)  Click here for additional data file
Genes (1461): ZFPM1, ZG16B, MON1B, GNG12, TACC3, PHAF1, LRP8, NID1, ADSS1, EPB41L2, BCL6, MBD4, SREBF1, TP53, TEX264, TP53BP1, GNL3, SH3BP2, ACAA1, RBM5, ZNF416, AHNAK2, PIAS2, RABEP1, GOT2, FEM1A, DNMT1, EIF2D, IDH3A, ACOT7, DNAJC6, HNRNPU, KIF1C, MICAL3, ANKRD54, PLIN3, RRP7A, PDXDC1, MND1, XRCC1, ARHGAP35, CRTC2, CTNNB1, PER1, EXO1, MAP3K10, GLIS2, DDX5, NAA15, YIPF2, FZR1, P3H4, CAPZB, HNRNPR, METTL4, DENND6A, IFT20, CCDC102A, KLHL22, SMARCC1, RPRD2, MFSD8, HACD2, CSDE1, GNAI3, KIF17, NUBP2, TNK2, LRRC45, ATP6V0D1, DYRK3, TMF1, CRLF3, PGLS, WDR6, RPL11, HSPBP1, MAN2B1, UFD1, KHDC4, NDUFB10, UBTF, DRC4, DDR2, OSBP2, SLC38A10, GAREM1, UBAP2L, OSBPL7, MED24, MBTPS1, PSMD7, TRIM25, IMPA2, HDGF, ABCC10, PALM3, UTP18, CAV3, WDR18, ANP32E, PPP1R13L, NCBP2, H2BC8, HOOK2, RPL32, PHKB, PLPPR2, RRP15, AMFR, RAVER1, PHGDH, ZCCHC14, KLF13, LRRC75A, NES, PLOD2, TRIT1, DHX30, PCGF3, ZBTB20, GON4L, EPB41L3, HDAC11, DRG1, POLR1G, PRP4K, PKM, TNIP2, NOL9, TYMS, TOM1, TKT, FGFR3, TOMM70, RPS15A, MNS1, POPDC3, GCAT, DNAJA4, SYF2, RNF126, NDUFA3, RPS9, RASSF1, EYA4, PLXND1, NFIC, GRWD1, COX10, TLCD1, VAMP3, PHKG2, NT5C, TSLIG3B, NUBP1, HMGB2, ARF4, GLUL, C18orf54, SRGAP2C, MAP4, MINK1, CHMP2A, EIF2AK4, RSRP1, MAZ, AEN, SEZ6L2, CCHCR1, SGSH, MAP9, JAGN1, TTLL12, YBX1, SOX4, LYPD5, CHD2, SNUPN, SPCS1, PRDX1, SPOP, CFAP45, MRPL4, ABCC1, KANK2, B3GALT6, CBFB, SLCO2A1, KHSRP, GALK1, CCDC50, IL17RA, MRPS21, KIFC1, ARHGEF40, ANKRD11, RAB8A, PIAS4, ENAH, HNRNPM, EPRS1, CKB, H2BC5, PRRC2A, ZNF747, EHMT2, PLK5, WDR59, DAP3, ACAT2, SLC35D4, NPC2, BATF3, SV2A, DDX17, CARD8, NUDT6, MAGI1, RPL18, TRA2B, CPT1C, GPX4, SLTM, H2BC21, ZNF771, DNASE1, OSBPL10, ACOT4, BOD1L1, PLXNB2, MTARC1, CLPTM1, FRYL, ABHD8, FAAP100, ALDH1A3, ETHE1, TBC1D1, RPL35A, CREBBP, AKT1, RNF150, RXRB, TUBB2B, BAIAP2, SASH1, LAMB2, SCRN2, ARID4B, ELP2, HYAL2, FLOT2, MTARC2, RWDD1, MTCL1, DIPK1A, NDUFB7, MYADM, TNPO2, RBM25, TACO1, PRMT7, AGRN, GPS1, SLC35B1, MTHFD2L, RSAD1, FBLN1, CHMP2B, ZBTB7A, ZBTB17, HNRNPUL1, CHEK2, USB1, CCDC9, ZNF791, SNAP29, CFAP57, ADCY7, ZNF570, ASPNAT, KIF21B, PRXL2B, RECQL5, FOXC1, SEC13, TOP2A, MRC2, PRMT1, CIB1, CASC3, CLSTN1, RRAGD, NXN, HPCA, SRSF2, RMP64, ATXN2L, UBA52, SERBP1, ATP1B1, RCAN3, HMGCL, GLG1, UNKL, S100A2, CENPE, HEXIM1, MACF1, TMED10, KCNK1, TBL3, EPS8L1, STOML1, DCAF7, HMGN3, NOC2L, DCLK2, RAP1A, STX8, TCF25, MAMSTR, ARG2, YDJC, EMC10, FAN1, LONP1, OTUD7A, NPLOC4, ZBTB7B, TIMM44, CDC25A, SPAG9, ERH, KLHL27, RPL23, ZBED4, QARS1, CDC42, DGCR2, G3BP2, LSM6, PRR14, GMIP, PPP1R9B, OXLD1, EVPL, ENTREP3, MAD2L2, TSC2, ALDH16A1, ITGB3BP, FBRS, KIFC3, HNRNPC, ZNF318, SMYD2, ATF4, CTDSPL2, PNPLA6, CD58, CLEC16A, CCDC71, MYL12A, ECI2, TMEM69, FKRP, PABPC4, NAF1, MIER1, EML1, GRN, TSEN34, DNAJB11, RIMS3, DVL1, SNRPD2, KPNB1, TECPR2, ELAC2, AADAT, PSMD6, DNM2, BAZ1A, ATP5PD, NUP153, TBC1D9, PTPRM, PSMD2, MAPK3, CRYM, H3-3B, MGAT2, SERTAD3, LSR, DGKQ, C1orf159, UVSSA, TBC1D22A, POLR1C, LUZP1, SPRTN, NBPF14, SPON2, HIPK1, KCTD11, EIF3G, DNAJA2, GALE, KLHDC8B, KDM4B, BRD4, LARP7, SYMPK, PEMT, SNX29, NDUFAF3, RPL36, PCYT1A, LENG1, GIT1, SMTN, FYCO1, RPL38, ELAVL1, WSCD1, RANGAP1, RUMY2, PBRM1, PIEZO1, NUP210, SNIP1, TSTD3P, EHD4, SCARB2, GATA2, ENO1, ESS2, NDUFAF4, SLC39A11, BTD, NECAB2, WDR26, NSRP1, AREL1, NPAS3, SUSD6, GTPBP3, COTL1, PLEKHH3, MDC1, SH2B1, CNOT10, PARP2, CDYL, CYB5R3, PIMREG, CTBP1, ATAD3B, FGFRL1, TRPM4, ZNF48, PXYLP1, LMNA, MTR, ZDHHC18, MRPS34, JARID2, ARHGAP33, LDLRAD2, EFNA1, FLYWCH1, RPL18A, DHRS3, MIGA1, MAEA, VRK1, SDF2, MLLT1, SARS1, TLE3, RPL27, MSLN, TMEM33, ENKD1, SAP30, RTF1, PDCD7, H2BC9, TPR, OAZ2, HGS, HIVEP3, EWSR1, SRRD, TBCB, H2AZ1, ITGB5, TTF2, PARK7, ZIC1, KNSTRN, RNF111, GPBP1L1, SNRNP25, TXNDC17, MCM5, SAXO5, BAP1, SELENON, BRF1, ABAT, DHODH, ZNF446, SPSB3, BCAT2, FYTTD1, OGFOD1, OTUD7B, NUTF2, SEC22C, ZNF692, TLK2, PATZ1, CNKSR1, ZSWIM4, THEM4, RIPK1, YES1, RUNDC1, AP2S1, OCIAD2, NDUFS5, SLC6A9, HSBP1, ALS2CL, ANKRD17, POP4, CYTH2, SLC16A1, H6PD, ZFHX3, POGK, ECI1, KLC1, LRRC42, DIS3L, SLC75A1, RAD23A, RPL28, CSK, RBM15, PSMB3, S100A16, CSRP1, H1-0, SMAD3, LIMK2, RAPGEFL1, HEATR1, NEXN, KDM1A, BFAR, JUN, ZNF414, COPS4, ZNF205, UBL5, GPHN, APEX1, LAMA3, ELF2, PCSK9, POLD1, APBB2, FGGY, MEF2D, IER5, GNB5, ZNF668, ZNF837, LIG3, ZNF263, SACK1G, DAZAP1, CEBPG, NLGN2, SMAD7, CLASRP, LIG1, DMPK, L3MBTL2, MED25, C2CD4C, RRP9, WDR1, COPB2, SLC1A5, THRAP3, POMT2, CALR, KIF2C, HLA-B, PEX39, CCT6B, MFAP3L, AKAP12, SPHK2, YARS1, MFSD12, HOXB13, UQCRHL, PKD1, AKAP13, MYO19, XPO6, LARP6, SGF29, VPS4B, ZRANB2, GDPD1, EEF2, IQCB1, FKBP8, DCAF4, ACTG1, ACOT2, C3orf49, ERN1, LITAF, EIF1B, ARID4A, PIP4P1, KIAA0232, ARNT2, MTNAP1, POLDIP3, TUBGCP4, MAPKAPK2, KDELR1, PNN, PPP1R15A, JDP2, TFRC, TAGLN2, ASF1B, TTC39C, PEPD, PLK1, ID3, OTUD3, SHOX2, PML, SRRM2, TCF3, TNRC6A, KATNB1, TEX2, PHB1, AP3D1, AP2M1, NUP88, BAG6, TENT4B, ICAM5, PTK7, NOL7, GALNT2, DSE, GABPB2, THOP1, RAD54L, ENGASE, NEK1, H1-2, BLVRB, ERBB2, ANO8, CHRD, LCMT2, KMT5C, FH, DNAJC17, ACD, MSMO1, SSBP4, TSR3, ARIH2, TBX2, MPND, NBPF1, ITPKC, INF2, GNAL, TELO2, USP24, LSM14A, ACBD3, RHOT2, STK11, APOBR, NFATC2IP, REV3L, CNOT3, CCDC51, PACC1, RAI1, LTBP4, TPRA1, RNF220, ZNF319, KNOP1, MYBBP1A, PHIP, DUSP3, POLR2I, NRXN3, MAP7, COLEC12, IPO9, RPLP1, SELENOS, CENPV, BAHCC1, ABHD5, B2M, MORN1, UQCRC1, CEP70, PPP1R12B, PRPF3, GPR161, TAF5L, KIFAP3, ARSJ, NCBP3, RGL2, TPM3, SUGP1, NIT1, P4HB, AQR, SZRD1, AP2B1, EDEM3, SLC41A1, MAPK7, MTSS2, UTP3, EP300, PHLPP2, MEX3D, YWHAE, CCNK, ZNF496, GAS2L1, TAOK2, MLIP, SNX4, CKS1B, EEF1A1, RNF7, NARS1, ERI3, ENDOV, MCM2, SBF1, SEC11A, ATP1A1, DENND4B, FXYD5, ADCY9, GGNBP2, LRPAP1, NHSL3, RPL4, AKAP1, PELP1, JUND, NBPF9, AKAP10, PLA2G6, COQ8A, CDKAL1, MAD2L1, EHHADH, LRP10, BRCA1, FKBP3, TUFM, SMAD2, SPATA2L, RNF167, CDC42BPB, MAP2K2, DSC2, MAML3, LYPLAL1, XAB2, RPTOR, GAA, GLTPD2, SNRPC, CLUH, HSP90AB1, GIPC3, BTBD7, EMC8, CC2D1A, FUS, PGAP3, DEGS1, RAB11FIP3, GUK1, STUB1, RMI2, THOC1, TRIM9, BMERB1, NUFIP2, ENPP1, VEGFA, NCLN, ZDHHC23, FEZF2, PLEKHG3, LETM1, MVB12A, DYNC1H1, EME2, NEK9, IGFBP7, SLC7A6OS, GATB, PAK4, DNAJB1, CBX4, POLR2E, MZF1, MTFR1L, HYI, SAMM50, INTS11, RPL19, ABCF1, DVL3, THUMPD1, SH2D2A, ZBTB25, ACAD9, MED18, LIAT1, MAP3K13, ZFP90, TMCC2, MPZL1, KANK4, CRTC1, ANXA2, ATG2B, SNW1, GIPC1, SGK1, MPDU1, NUP93, TRAF7, SREBF2, RFWD3, CTIF, OGFOD3, SRGAP2, MYL5, SNRPE, AKT2, TBC1D5, OBSCN, SLC60A1, EDNRA, SEMA4B, TENM3, DPM3, TXNDC11, PPP2R1A, TBX1, SKI, AMPD2, GPT2, UROD, UBFD1, WNT5A, SH3TC1, AMOTL2, MAX, EIF5A, RAB26, CUTA, TNIK, LRP3, RNPS1, CYBC1, ARVCF, PES1, SPPL2B, IARS2, USP43, MRPL47, GSE1, SEL1L3, XRCC6, NIN, NLE1, UACA, BTBD6, MED16, ZNF74, SMG1, TANC2, RHBDF2, TECR, CDT1, SNRNP48, EIF2B5, RPS5, IFI6, DBT, NMT1, DAG1, SLCO3A1, ZBTB47, MIDEAS, BPTF, FARSA, WRAP53, CCNE1, STXBP6, PAICS, STRN4, FAM177A1, KEAP1, STXBP2, SH3GL1, SETD1A, CENPW, CRACD, SH3BGRL3, LMNB2, APBA2, NOTCH2, MYLIP, LMTK3, LACTB, RPL34, PAF1, PAQR6, UBN1, SFN, PGF, ARHGAP45, EIF4E, UBALD2, ARRB2, DAPK3, POLR2F, NFE2L1, ZFYVE28, HNRNPD, ZC3H4, JAK3, C1QL1, SETMAR, NSUN4, CDC27, CHCHD10, MAN2C1, IRF2BPL, CMIP, TEDC2, CHMP1A, USP22, MESD, METTL2A, GNAI2, FTL, JMJD6, TFDP2, UBB, GGA3, COL7A1, EBNA1BP2, SHISA5, ERCC1, RPL13A, DNASE2, COX5A, ROR1, UBE2J2, KCNC4, SNX33, MR1, MYDGF, STAC2, DPH3, PNMA1, RERE, FOXK2, PITHD1, ETFB, ATXN7L3, ATP8B2, ARHGEF11, DALRD3, ADIPOR1, ITGA3, U2SURP, KIF22, IGFN1, H4C8, ALKBH5, YPEL3, CHAF1A, RUSC1, CD55, TGFB1, CLK3, MSI2, FAM32A, ARID1B, PDPR, SKA1, CARM1, DCTPP1, STAP2, ZNF592, LSM3, CBARP, ZNF589, FDPS, MARCHF1, ZC2HC1C, PALB2, H2AC8, LRIG1, NOP53, BANP, SNF8, TRIM11, CIC, CCDC106, KIAA1143, ENO3, YOD1, SPIRE1, TSEN2, HPF1, UBE2I, ZC3H7A, VPS4A, PIH1D1, STOX2, PSMD4, SENP7, NOTCH3, PSMC3IP, TRIM47, BEGAIN, DEPDC5, RIOK1, THAP10, ZNF598, HNRNPL, DEK, NF2, MXRA7, SAMD4B, ALDH3A1, ARIH1, VASH1, ANXA3, H1-10, CDIPT, CHTF18, CCDC66, PTPRS, PI4KA, PRUNE1, EIF4G1, CTDP1, CELSR2, FBL, CRELD2, RAB15, ZNF148, RUVBL2, HASPIN, OXA1L, MMP2, TMEM184B, GGA1, IMPDH2, TOB1, MIB2, PUM1, GABARAPL2, STXBP3, PDE10A, POLRMT, EIF4G3, HAGH, PRKCSH, PTPRF, AKR7A2, PGRMC2, ID4, KARS1, GOLM2, CRLF1, KAT8, KHNYN, LTAP1, MIER2, GPATCH4, SYNE3, SRP68, MTHFR, AP1AR, KRI1, IRF2BP2, ZNF276, APOE, PIPOX, AXIN1, GSPT1, SCAF1, BPNT1, SPG7, ADAR, MICALL1, RPL7L1, FLII, WDR90, PRRC2C, WBP2, QRICH1, FLNB, RAP2B, CYBA, MAGI3, UCK2, WDR20, HSP90AA1, KCNN4, SLC25A23, DNAAF2, RYK, GOLIM4, FN3K, CCDC88C, LCMT1, SULT1A1, CCSAP, ALYREF, RPS12, PIK3C2B, NOP14, SGSM2, SMAD1, KIAA0753, DNAH14, ATP5PB, ZBTB45, MYLK3, MRI1, NPPB, CAND2, SLX4, MPRIP, PARP1, KLHDC4, NR2F6, TICAM1, EIF3J, MYH10, DHX15, BTBD1, SNAPC2, ASCC2, MARCKSL1, PSRC1, USHBP1, TRIM37, C1orf35, EZR, CTU2, PRPF38B, BLTP3A, DCAF5, NSD2, COPE, SH3BP5, CDKN2C, DCUN1D1, FBXO46, SF3A1, HLA-A, SMARCA4, PGM1, USP10, SUGP2, RPS11, ILF3, THBS2, GDE1, CPNE7, GATAD2B, HMGXB4, GMDS, RPL3, FUBP1, EPN2, EIF3I, PKN1, HNRNPDL, CNTROB, MARK4, RPL13, ITPR3, ILF2, BAX, RBPMS2, ZNF362, CAMTA1, AFMID, YLPM1, MANF, SNAP47, SMOC1, MED29, BCAR1, KLHDC3, KTN1, MYH9, CNFN, NIP7, ABHD15, ALPL, ABR, DEXI, PDP2, SMAD6, ATP13A1, LEPR, ST3GAL6, TRAF5, CAMTA2, ACIN1, RPL14, MKRN3, FSCN2, QSOX1, LSAMP, COX20, DUS1L, BCAM, MED8, KRT23, RNF40, SIN3B, RSL1D1, MED13, KRT17, MRPS22, IQGAP3, PTBP1, TACSTD2, NUMBL, LEO1, SAFB2, NOP10, PTPN14, HEXD, CASZ1, RAB13, NAXE, CAPN2, DZIP1L, ANTKMT, TARBP1, FOXA1, NOSIP, TMEM201, DDOST, RPL5, NRDC, ARID1A, B9D1, GLYR1, MRTO4, AFAP1, HOXB7, BHLHE40, KREMEN1, SMARCD2, IRX3, HSPG2, PKMYT1, SNAPIN, FMN2, RPS8, TXN2, SMG5, SSR2, MRPL55, PCCB, FBXL19, MAP1S, ADGRB2, UBALD1, DOT1L, CLK2, RNF187, NME3, CD46, CHD3, H1-4, MRPL45, KLHL36, IRF3, MLST8, LONP2, RUSF1, PRR12, TRIP10, RAB11A, TEFM, PPP4C, PPM1M, H4C9, PLPP2, ATP5ME, SHC4, ADH5, LENG8, HDAC1, ANKS1A, HAGHL, ARNT, MED15, RAB7A, MECR, ESRP2, MAP2K1, SERF2, PLEKHO1, KRT10, HIRIP3, ARHGEF19, ST13, SLC16A3, PSMC4, DLG4, CDC42EP1, ACO2, ABCA7, ASPHD1, TMEM53, RNF213, RGS12, HROB, GNG13, FAM219B, SRSF11, MISP, VHL, H2AC20, SEC14L4, ACTN4, TFPT, PPP1R12C, ACTC1, AP1B1, XBP1, MPST, HES1, HOMEZ, MEOX1, CRTC3, PHF23, GNB1, RGL3, NUCKS1, RPL29, SBNO2, FAM114A1, PSMA5, EIF4A2, DAD1, TBC1D10B, ZNF784, MRPS11, ATP5F1D, RBM8A, EPN1, SNAPC5, ZDHHC8, FBXO44, KIF18B, PSMG2, MKS1, SRM, KIF26A, RABIF, AVEN, ARHGEF10L, PACSIN2, METTL6, RCC2, SNRNP70, ISOC2, CAPN12, TOX4, ARHGAP23, CRTAP, METTL3, SAE1, SFPQ, THOC7, CDA, CBR4, ACLY, PRDX6, LASP1, TASOR, MCOLN2, GGA2, NISCH, SYDE1, ZNF322, THAP3, DDHD1, XYLT1, VEZF1, CCDC28B, FASN, PSEN2, BSG, ROCK1, EPOR, TSEN54, SAMD11, APEH, ERG28, COL1A1, GRB2, CHD5, PPP1R15B, NBR1, PSME1, PSMD8, SEPTIN9, CDC20

Column: pcbi.1011677.s001.xlsx-S1_Data_The_information_of_m1A-gene_database_id
Caption: The information for 3618 m1A methylation sites.(XLSX)  Click here for additional data file
Genes (1460): KLHL36, CRTC3, CTNNB1, H2BC9, SYDE1, OTUD7A, H3-3B, PEX39, ADCY9, CAPN2, EIF3J, TNRC6A, RBM8A, GNAI2, REV3L, CNOT10, HIRIP3, RPL35A, WDR59, EPS8L1, NHSL3, RPL18A, ZNF416, DBT, QARS1, PCCB, FH, RRP15, KRT23, MSI2, GALE, IRF2BP2, GSE1, MARK4, RAB8A, YWHAE, PIPOX, BAX, SPATA2L, EDNRA, ATG2B, EIF4G3, LTBP4, SPSB3, OGFOD1, MINK1, BCAT2, RPL19, NDUFAF4, TEX264, XPO6, TIMM44, FGFRL1, ATP1B1, POP4, CCDC28B, CYTH2, SULT1A1, UBA52, ZIC1, MAMSTR, ARID1A, PRDX6, SNRPC, ABCA7, CHTF18, CYBA, CAPZB, MRC2, TICAM1, ID3, TTF2, DGCR2, TECPR2, NMT1, C2CD4C, SH3TC1, SAP30, MRTO4, H1-0, GOT2, FGGY, SH3BP2, MRPS34, STOX2, ZCCHC14, SELENOS, MPND, EIF4A2, LASP1, VPS4B, ARRB2, HSP90AB1, DDOST, TSC2, CDC42BPB, LRRC45, SEC13, RAB11A, ATXN7L3, ZNF784, SNRPD2, STRN4, MYO19, DCAF4, RABEP1, TSR3, SEMA4B, SASH1, LYPLAL1, POLDIP3, H2AC20, ELP2, NXN, ALDH1A3, SHOX2, ETHE1, AKT1, KIAA0753, SNAP47, PRP4K, SGF29, ENPP1, PSMD7, CENPE, GABARAPL2, MAGI1, TRAF5, MRPS11, SLC16A3, TBL3, SAMD11, RPL27, VEZF1, MBD4, SAMM50, ZNF570, NRXN3, CSK, RERE, UCK2, LAMA3, NOP53, CHCHD10, RNF167, EZR, ATXN2L, SAXO5, ZNF322, CPNE7, U2SURP, P3H4, MYLIP, SNAPC2, CKB, PLEKHO1, GCAT, HMGXB4, SEC22C, RASSF1, NUP93, RAI1, MEF2D, SCAF1, KDM1A, CAPN12, KDM4B, KRI1, PRRC2A, WDR20, STK11, MAGI3, GPX4, ATP13A1, FBXO44, RPL14, DPM3, SUGP1, CMIP, ARIH2, MRPL4, SLC75A1, CCDC51, ZNF496, PRRC2C, PALB2, PRPF38B, THUMPD1, SAE1, ZFYVE28, MYADM, FMN2, CLPTM1, HDAC1, TGFB1, ABHD5, NIN, ADIPOR1, RAPGEFL1, FLOT2, AGRN, LYPD5, RPL29, TACC3, MTARC2, TTLL12, USHBP1, ARID1B, SRM, PHGDH, RRAGD, CALR, CCNE1, BAP1, PEMT, TRIM25, SRGAP2, CLEC16A, HIVEP3, SH3GL1, TNIP2, CLK3, SLC35D4, PRMT1, JUND, SLTM, MZF1, EIF2D, CRTAP, DEK, EHHADH, LRIG1, TRIM11, H2BC5, B3GALT6, MVB12A, NDUFS5, ZC2HC1C, ATP5F1D, PPP1R12B, SCARB2, S100A2, PSMC4, MYDGF, BRD4, CCDC9, POPDC3, MGAT2, TBC1D5, ZNF414, PDPR, CDC42EP1, RUMY2, ABCF1, MAP2K2, GLIS2, ATAD3B, EPN1, TXN2, PLXND1, AKAP10, SLC38A10, PML, ENDOV, CKS1B, HSBP1, DNMT1, RPL36, PSMD6, PDXDC1, DCAF7, POLR1C, UBAP2L, RPS12, MLST8, DNM2, MAML3, SLC60A1, TRIP10, PHF23, AREL1, ERI3, DUS1L, CLK2, UBL5, MAP2K1, STXBP6, MED16, SLC7A6OS, BOD1L1, GGA1, ZBTB25, POLR1G, RSAD1, KLF13, LMNA, PIEZO1, VRK1, HNRNPUL1, NAXE, COPB2, MED25, DZIP1L, PGLS, FUS, EHMT2, ENO1, ISOC2, PATZ1, MANF, CCDC106, ZNF318, INF2, CD55, LIAT1, KIF1C, ADAR, TNIK, EIF4G1, EPRS1, LRP8, RAVER1, PSMD8, ANP32E, CTBP1, NUFIP2, C3orf49, PNMA1, CDC42, TP53, PIK3C2B, RNF150, TRIT1, HGS, UBTF, FBL, KIFC1, GATB, NSD2, EIF2B5, NBPF14, DAZAP1, EIF1B, ACAT2, PLA2G6, ID4, ALPL, RMI2, YIPF2, DAG1, POLRMT, GIPC3, AMFR, EPB41L2, CELSR2, MMP2, BAHCC1, SMG1, PPP1R12C, COX10, B2M, FGFR3, GPBP1L1, MYL12A, SERF2, B9D1, SKI, YLPM1, EWSR1, JAGN1, UBB, ARHGEF19, HDGF, FLYWCH1, IQCB1, NT5C, PLK1, CSRP1, ZNF205, SNUPN, MAP9, LRRC75A, ATP1A1, ACAD9, RNF220, EEF1A1, SNX4, CRYM, DHRS3, ECI2, SMOC1, GPT2, CTU2, MRPS21, SSBP4, NSUN4, MAD2L2, FBXO46, RSL1D1, TCF3, DOT1L, VHL, FKRP, TARBP1, MAP3K10, MKS1, TELO2, ZBTB47, SMTN, KIF18B, YOD1, SPRTN, ARID4B, CCT6B, PKM, CPT1C, ARVCF, AP2S1, TENT4B, KCNC4, CTIF, BLVRB, BCL6, THOC1, THBS2, EBNA1BP2, HSP90AA1, TPRA1, YARS1, KIF21B, TSEN54, IARS2, AKAP1, ATP6V0D1, SACK1G, COX5A, FAM219B, ABCC1, ZNF668, SRGAP2C, SRP68, BTBD7, TUBGCP4, CEBPG, CHAF1A, IDH3A, SHISA5, L3MBTL2, SETD1A, PPP1R15B, TENM3, RPL34, PAK4, MTARC1, YDJC, CSDE1, NUDT6, LONP1, AMPD2, PSMG2, ASF1B, POLD1, BPNT1, SEC11A, CYB5R3, PBRM1, BATF3, NSRP1, TEFM, NISCH, CLUH, TXNDC17, SIN3B, LUZP1, TBC1D22A, MSMO1, NFATC2IP, GABPB2, TUBB2B, RBPMS2, KLC1, ZC3H7A, MIDEAS, DCLK2, ATF4, ANTKMT, DHX15, UNKL, ZNF692, FOXK2, FYTTD1, CENPV, LEO1, CCDC88C, AKR7A2, MFAP3L, ILF3, NOP14, MRPL45, MICAL3, IGFBP7, EP300, IRX3, TSLIG3B, PHKG2, PRPF3, ROCK1, NLE1, PSMD4, DYNC1H1, HSPG2, KLHDC4, NR2F6, DHX30, TBC1D1, TRPM4, MAD2L1, SRSF2, PEPD, SPAG9, GAREM1, KHNYN, ALDH16A1, PARP1, PDP2, PDE10A, DDX17, RAP2B, JDP2, TSTD3P, BPTF, SERTAD3, RBM15, IER5, CAV3, POGK, BRF1, DEPDC5, ETFB, CHD5, GOLIM4, CYBC1, VASH1, PLK5, RPS15A, CDT1, CHMP2A, NBR1, MACF1, DRC4, RAB26, KIF17, CRACD, LMTK3, TMF1, GRB2, MISP, PTPRS, ZBTB7A, RGL3, WSCD1, EXO1, SMYD2, KDELR1, MEOX1, GIT1, TAOK2, JUN, USP43, SPG7, NUMBL, NRDC, SREBF2, LENG1, HAGHL, THOC7, MRPL47, SUGP2, MAEA, EEF2, SMAD2, SBNO2, BHLHE40, NUP153, FAM32A, AP2B1, HMGCL, RUSC1, PTPN14, RABIF, LRRC42, ZFPM1, GGNBP2, HOXB13, COTL1, GMDS, UBALD1, MPDU1, OTUD3, RAD23A, AQR, POMT2, TBC1D10B, SFN, DNAJA4, KIFAP3, EME2, NCLN, SAFB2, CRLF1, MAZ, QRICH1, SLC25A23, LETM1, FLNB, MKRN3, PUM1, KIF22, VEGFA, HSPBP1, PHLPP2, LCMT1, COL1A1, SARS1, NUCKS1, TOM1, SLCO3A1, ACAA1, TASOR, MTFR1L, PIP4P1, SZRD1, ENGASE, RPL13, CCDC66, RAB7A, RPS11, ICAM5, C1orf159, H2BC21, DENND6A, STUB1, KAT8, ZC3H4, QSOX1, TMED10, SSR2, NOC2L, DENND4B, FBXL19, CDYL, BCAM, HAGH, TPM3, MNS1, RUVBL2, ZNF791, THOP1, ARHGEF11, MAN2B1, H2AC8, GNG12, KIAA0232, SGK1, KEAP1, NAA15, PSMB3, WNT5A, CCHCR1, LTAP1, TANC2, KCNN4, PACSIN2, PLOD2, HYAL2, ACIN1, LSAMP, UBE2I, ACOT7, TACO1, ATP8B2, MTR, DNAAF2, DDHD1, RPL28, ANO8, DLG4, GUK1, GALK1, ZBED4, SH2B1, PGRMC2, RNF213, ADSS1, ZNF747, ZSWIM4, GALNT2, ZNF48, SAMD4B, CNOT3, DRG1, GTPBP3, ACTG1, ZBTB7B, SEPTIN9, PRXL2B, ENTREP3, RCAN3, ENO3, NOL9, TSEN34, GPR161, ACD, PAICS, DVL1, SLC35B1, KMT5C, MAP7, RNF187, ARIH1, CENPW, PCSK9, RNPS1, COX20, RRP7A, FBRS, MED29, MAP1S, SLC39A11, DYRK3, H2BC8, KLHDC8B, MIER2, ZNF771, FAM177A1, ADH5, PRMT7, ESRP2, KREMEN1, AVEN, ANKRD11, ATP5PD, FZR1, GGA3, RNF40, MYH10, ZFP90, TMEM53, DNAJC6, FAN1, CEP70, PNN, FOXA1, RPL18, LCMT2, TRIM37, UVSSA, ZNF446, BEGAIN, AP1AR, RPL23, BANP, AXIN1, ST3GAL6, CCDC50, RPL3, CASC3, MLLT1, ZNF74, PELP1, LARP7, BRCA1, NPLOC4, CHD3, STAP2, RGL2, SNAP29, MECR, WDR26, BLTP3A, LSR, SERBP1, XBP1, OXA1L, SMG5, PITHD1, CHRD, MED8, ITPKC, BCAR1, HYI, YPEL3, METTL4, ALDH3A1, H6PD, CHEK2, TYMS, PDCD7, LSM3, ARHGEF10L, HNRNPC, OCIAD2, VPS4A, UBN1, THAP10, NOL7, RRP9, DAD1, STXBP2, KANK2, MRPL55, ANXA3, TNPO2, HROB, GNG13, RMP64, CD58, ATP5ME, KLHDC3, ITPR3, TOB1, IFI6, ACTC1, SH3BP5, SNX33, TLE3, EDEM3, ZDHHC8, TOX4, PIAS2, TAGLN2, ABR, CASZ1, HACD2, CD46, ARF4, BTBD6, ARHGAP33, JMJD6, MAPKAPK2, AMOTL2, CBR4, KLHL27, KPNB1, STOML1, TRIM9, FYCO1, BTD, BAIAP2, GSPT1, TP53BP1, RPL32, NFIC, AP1B1, ANKRD54, PSME1, KRT17, SUSD6, FSCN2, CDIPT, NBPF9, APBA2, OSBP2, RNF111, APEX1, MYBBP1A, ZG16B, LRP10, MFSD8, PER1, DEGS1, H4C9, ERG28, PARK7, NARS1, PSEN2, PKN1, OGFOD3, ERH, ABAT, PRR14, TUFM, PLPPR2, GNAL, SEZ6L2, NPC2, NEK9, ALS2CL, ACLY, CCDC71, EVPL, MARCHF1, NCBP2, MTCL1, THAP3, MED18, FLII, RANGAP1, MPZL1, MPRIP, AEN, SNRNP70, TAF5L, EPOR, HNRNPD, DAPK3, UACA, NDUFB7, GPATCH4, KIF2C, EPB41L3, H1-2, ASPHD1, DNASE1, PAF1, TTC39C, ABHD15, CREBBP, GNB1, PSMA5, MON1B, ARID4A, MDC1, SMARCD2, SF3A1, FXYD5, IQGAP3, SGSM2, MAP3K13, ADCY7, UBFD1, ACOT4, SLCO2A1, SMAD1, ERBB2, ZNF276, RAB13, CRLF3, TACSTD2, RAB15, CIC, PACC1, FBLN1, ADGRB2, SLC16A1, HNRNPL, KIFC3, TBX1, SNW1, PSRC1, ARHGAP45, ELAC2, CARM1, PLEKHH3, HIPK1, CHMP2B, MTNAP1, OXLD1, TBX2, SKA1, C1QL1, KNSTRN, LENG8, BAG6, MXRA7, HEATR1, CDC20, RNF7, UROD, FKBP8, MCM2, NME3, NUP210, ABCC10, LIG3, MYH9, ATP5PB, ZDHHC18, C18orf54, AKT2, OBSCN, USP10, NF2, CCNK, MPST, TPR, ENKD1, PTPRM, PGAP3, MCM5, CDC27, GLUL, FEM1A, RSRP1, CRTC2, PPM1M, DALRD3, EHD4, IRF2BPL, IFT20, ANXA2, RGS12, SNIP1, DCUN1D1, GAS2L1, LSM6, FTL, H1-10, OAZ2, STXBP3, FAM114A1, LIMK2, RAB11FIP3, EML1, HEXIM1, HNRNPDL, LEPR, RFWD3, NOTCH2, YES1, MRPS22, NID1, VAMP3, AKAP13, RIMS3, SMARCC1, SMAD6, SBF1, GNAI3, DDR2, SH2D2A, CFAP45, PRDX1, ESS2, UQCRHL, OSBPL7, CUTA, CLSTN1, HNRNPU, GMIP, ANKRD17, MEX3D, HPCA, CTDSPL2, SRRD, YBX1, SLC41A1, WDR1, PRKCSH, CDKN2C, TBCB, PIAS4, XRCC1, CBX4, SNRNP25, AADAT, G3BP2, RTF1, MTHFR, ASCC2, TLCD1, DGKQ, PRR12, NOSIP, FKBP3, NDUFAF3, SLC6A9, PSMC3IP, ASPNAT, ALKBH5, CAMTA2, IPO9, LMNB2, ST13, EIF4E, LRPAP1, ZRANB2, PPP1R15A, NUBP1, KHSRP, USB1, HEXD, HOXB7, XYLT1, MARCKSL1, KANK4, NIP7, XAB2, SENP7, TCF25, PGF, GNB5, TKT, ITGB3BP, GATAD2B, NECAB2, EIF3G, GLG1, RIOK1, SNRPE, RCC2, BTBD1, DNAJA2, SHC4, DVL3, CHD2, SPPL2B, GNL3, EFNA1, LONP2, CAND2, RHBDF2, OSBPL10, SEC14L4, SPHK2, APOE, KNOP1, INTS11, ARNT, LRP3, ARHGEF40, MIGA1, PGM1, MFSD12, ZNF592, METTL6, NEXN, PLPP2, CCDC102A, TLK2, RPS5, CNTROB, ELAVL1, KATNB1, TFDP2, USP24, TECR, DNASE2, MAP4, H2AZ1, ARHGAP35, HNRNPR, SCRN2, HOOK2, KCTD11, COPE, SOX4, CBARP, RPL7L1, LAMB2, STAC2, MED15, LIG1, HDAC11, IL17RA, UBE2J2, TFRC, ILF2, XRCC6, SEL1L3, CRELD2, TMEM201, WDR6, GLYR1, SLC1A5, SPON2, EYA4, EIF2AK4, PCYT1A, NOTCH3, SV2A, RPS8, PHIP, PAQR6, CBFB, ROR1, JARID2, DDX5, FRYL, FUBP1, FAAP100, COL7A1, USP22, PLIN3, PNPLA6, SNX29, RBM25, AP3D1, EMC10, SNRNP48, PABPC4, TMEM184B, TEX2, GIPC1, SMAD7, PHB1, TNK2, S100A16, DUSP3, FARSA, PTBP1, TMEM33, SGSH, LARP6, FASN, NDUFB10, DCTPP1, ACBD3, RPL5, ZNF362, ZNF598, WBP2, GGA2, HNRNPM, ZBTB20, PXYLP1, LSM14A, SDF2, KARS1, SPIRE1, RPTOR, SPOP, SREBF1, DNAH14, MICALL1, SNAPC5, ACOT2, PIH1D1, TRA2B, ZNF589, EIF3I, GRWD1, KTN1, IRF3, ITGA3, CRTC1, TSEN2, RPLP1, NPAS3, KHDC4, MTSS2, KCNK1, RPRD2, DHODH, RUSF1, PKMYT1, GDE1, MIER1, ZNF319, ANKS1A, CDA, FOXC1, SYNE3, ARG2, MED13, WDR18, AKAP12, PRUNE1, NIT1, NBPF1, GDPD1, PALM3, NAF1, OTUD7B, PIMREG, ACO2, CIB1, BFAR, GON4L, RECQL5, ECI1, TMCC2, CNKSR1, KLHL22, CCSAP, EMC8, FN3K, PI4KA, ZNF837, FDPS, BMERB1, HES1, DAP3, RPS9, COPS4, SMAD3, AFMID, C1orf35, AFAP1, APOBR, HLA-B, PLEKHG3, MESD, PPP1R13L, TOP2A, SLX4, MED24, H4C8, NLGN2, ARHGAP23, THEM4, POLR2F, JAK3, BAZ1A, SYF2, CHMP1A, GPHN, DPH3, ARNT2, PARP2, ZBTB45, LACTB, KRT10, RYK, ERN1, THRAP3, DEXI, ZDHHC23, APEH, DNAJB1, CNFN, PPP4C, ABHD8, STX8, LDLRAD2, ITGB5, DIS3L, HPF1, H1-4, MYLK3, RPL38, RUNDC1, MLIP, SELENON, TXNDC11, CTDP1, FEZF2, DSC2, GPS1, PPP2R1A, RBM5, MORN1, PHAF1, DCAF5, NCBP3, NPPB, SRRM2, ALYREF, ACTN4, RXRB, NES, PTPRF, WDR90, PLXNB2, PSMD2, KIAA1143, CARD8, NOP10, DSE, RPL13A, HMGN3, MBTPS1, GATA2, AP2M1, SMARCA4, RAP1A, PCGF3, CAMTA1, HMGB2, ZFHX3, SETMAR, NDUFA3, MAN2C1, COQ8A, GLTPD2, MAPK7, PTK7, METTL3, COLEC12, NFE2L1, CC2D1A, UFD1, PES1, HASPIN, WRAP53, RPL11, NUTF2, GRN, EPN2, MTHFD2L, NUP88, EIF5A, AHNAK2, TRAF7, MYL5, CLASRP, IGFN1, RNF126, UTP18, TMEM69, SNAPIN, APBB2, IMPDH2, UQCRC1, LITAF, PHKB, MAX, ZNF148, MSLN, DIPK1A, SRSF11, PPP1R9B, RAD54L, SNF8, DMPK, POLR2I, NUBP2, MND1, ENAH, RHOT2, RPL4, SH3BGRL3, MCOLN2, ELF2, TBC1D9, ARSJ, HLA-A, GOLM2, NEK1, CDKAL1, IMPA2, PKD1, UTP3, CFAP57, SFPQ, MRI1, DNAJB11, KIF26A, ZBTB17, TFPT, SPCS1, GAA, ERCC1, CDC25A, DNAJC17, SYMPK, MAPK3, TEDC2, MIB2, METTL2A, POLR2E, RIPK1, RWDD1, MR1, BSG, UBALD2, TOMM70, ZNF263, TRIM47, P4HB

Column: pcbi.1011677.s005.xlsx-S2_Table_The_host_genes_by_GO-SYMBOL
Caption: The 150 host genes by GO analysis.(XLSX)  Click here for additional data file
Genes (144): OBSCN, HAUS5, SIRT2, TNRC6C, SLC12A8, GJC2, THOP1, HOOK2, NEK11, RHBDL1, TNIP2, EPS15, CAGE1, ATF3, WDR59, GDPD3, DDX39A, OTUD7B, SFI1, FRMD5, PHF7, TCF20, IFT122, SV2A, TBX1, MED16, GMDS, ARHGAP45, METTL16, TRIP10, SLC35E2B, ZNF112, INPP5K, CFAP184, CBFB, LRBA, INSRR, TIMM44, PPP1R12B, ARHGEF1, MPZL1, EIF2B3, BANP, IQGAP1, RBM6, ARHGEF2, TSEN2, ATP5F1D, ADAMTS17, IMPA2, GPATCH8, UQCC2, DERL2, BOD1L1, SOX4, ATF7IP2, TAF4B, SH3RF1, GON4L, TP53BP1, ADAT1, NFATC3, ANKS1A, TXLNA, CBARP, CSNK1D, CACHD1, SEC22C, MEGF11, DNAJC7, LONP1, ATRIP, PODNL1, RAB3D, PSG9, TRMT11, RBFOX2, PTBP1, PADI2, TRIM16, MCRIP2, DHX30, FBXW12, ASGR2, PTCRA, CHAF1A, COTL1, MAP2K2, RHOJ, MBD3, DLX4, MCF2L2, GCM1, HAS1, SEC14L1, GSTM2, ACOT7, RASGEF1B, ZSWIM4, BOLA2, PPP2R5C, TTC28, RPS6KB1, CARM1, RFPL1, PRRC2C, CNGB1, SARS2, USP6, FGD2, DALRD3, CD58, BCL7C, CHD5, ANGEL1, EWSR1, KDM1A, BAIAP2L2, CDK11B, ARIH2, P2RX1, PTPRM, DMXL2, MED15, GOSR2, NUP133, MYO1D, TYK2, KHSRP, TREX1, DAB1, MYO9B, PRR36, ALPL, IFT140, RAB40C, MRPL20, SNRNP70, DKK2, STX7, FCAR, MAN2B1, MYO9A, EP300
